Source: Rummagene, which extracts columns of genes from supplementary tables. Genes are given as human symbols even where the study used another organism, and not in the table's order.

Genes (11): MMP2 IL6 VEGFA MMP8 TIMP1 IL10 IL4 MMP3 ICAM1 S100B MMP9
Column: wellcomeopenres-8-22697.nxml--Biomarker

Paper: PMC10687391
